Paper: PMC3985622
Source: Rummagene, which extracts columns of genes from supplementary tables. Genes are given as human symbols even where the study used another organism, and not in the table's order.

Column: supp_gkt1394_nar-02019-m-2013-File009.pdf-0-AIMP1
Caption: Supplementary Data
Genes (16): ANP32E, ANXA2R, APOLD1, ATF4, ATF5, BAG6, BLCAP, BRD2, BUD31, C11orf58, CALM2, CBX5, GPANK1, PRRC2A, QNG1, SKIDA1

Column: supp_gkt1394_nar-02019-m-2013-File009.pdf-0-CCDC103
Caption: Supplementary Data
Genes (18): CDK13, CDKN1B, CDKN2C, CENPL, CEP76, CNTD1, COA3, COMMD3, DACH1, DARS2, DLX5, DLX6, EFTUD2, EIF3D, EIF4A1, EMB, FAM169A, MIA2

Column: supp_gkt1394_nar-02019-m-2013-File009.pdf-0-FDFT1
Caption: Supplementary Data
Genes (17): FOXD4L1, FOXP1, FUS, GFI1, GGA3, GLMN, HADHA, HADHB, HEXIM1, HNRNPA1, HNRNPH1, HNRNPK, HOXA10, HOXA11, HOXA13, HOXA7, RACK1

Column: supp_gkt1394_nar-02019-m-2013-File009.pdf-0-HOXA9
Caption: Supplementary Data
Genes (16): COXFA4, COXFA4L2, JMJD1C, KMT2E, LZTR1, MBNL1, MED22, MGAT2, MLLT10, MPO, MRPS7, MYC, NUP62, NUP85, PCBP1, PDAP1

Column: supp_gkt1394_nar-02019-m-2013-File009.pdf-0-PDLIM2
Caption: Supplementary Data
Genes (19): LRR1, POLR2A, PPP1R10, PSMG2, PTPN6, PTPRK, RASSF1, REEP3, RPAP2, RPL10A, RPL12, RPL21, RPL23, RPL31, RPL36AL, RPL37, RPL6, RPL7, RPL7A

Column: supp_gkt1394_nar-02019-m-2013-File009.pdf-0-RPL8
Caption: Supplementary Data
Genes (18): RPL9, RPLP1, RPLP2, RPS15A, RPS18, RPS23, RPS3A, RUNX2, SATB1, SEC31A, SERBP1, SF3B6, SIN3A, SLBP, SRSF1, SRSF7, SUPT3H, TBCK

Column: supp_gkt1394_nar-02019-m-2013-File009.pdf-0-TCF4
Caption: Supplementary Data
Genes (10): THAP9, TIMM13, TMED1, TOM1, TRPS1, TXN2, VPS52, YWHAE, ZBTB4, ZNF335

Column: supp_gkt1394_nar-02019-m-2013-File009.pdf-2-Position
Caption: Supplementary Data
Genes (9): CDKN1B, CDKN2C, GAPDH, HOXA6, HOXA7, HOXA9, MEIS1, PITX2, RUNX1
